Paper: PMC10659467
Gene lists read by software from the paper's tables and supplementary files (Rummagene). Names were converted to human gene symbols, whatever the organism studied; row order is not kept.

Column: media-1.xlsx-ST2-Nearest_gene
Caption: conditions presenting with neurological complications. Our exhaustive list of search terms are highlighted in **Supplementary Table 1**  Supplementary Table 1. Neurological conditions/traits with potential neurological complicationsSupplementary Table 2. Top risk variants nominated by recent GWAS meta-analyses across neurodegenerative diseases: Imputation qualities across multiple ancestries, average and standard deviation of the number of variants per locusSupplementary Table 3. Custom genotype clustering: Overview of genotyped and imputed samples divided by ancestrySupplementary Table 4. Problematic or low quality variants excluded from the array designSupplementary Table 5. Neurobooster annotated content through the Human Gene Mutation DatabaseSupplementary Table 6. Imputed genetic markers for genes linked to neurodegenerative diseases across multiple ancestriesSupplementary Table 7. Number of imputed markers by minor allele frequency across different ancestral populations
Genes (137): ABCA7, ADAMTS1, ADAMTS20, ADAMTS4, ADRA2A, APH1B, APOE, ASXL3, ATP23, BAG3, BIN1, BST1, C5orf24, C9orf72, CAB39L, CAMK2D, CASS4, CCDC90B, CCN6, CD19, CD2AP, CD33, CFAP410, CHD9, CHRNB1, CLCN3, CLEC19A, CNN2, CR1L, CRLS1, CTSB, CYB561, CYRIB, DCAF12, DGKQ, DSG2, DYRK1A, ECHDC3, EED, EGR3, EIF2AK3, ELOVL7, EPHA1, FAM171A2, FAM47E, FAM47E-STBD1, FBRSL1, FCGR2A, FERMT2, FGF20, FOXA1, FST, GABRB3, GBA1, GIN1, GPNMB, GPR141, GPR65, GPX3, HESX1, HIP1R, HLA-DQA1, HLA-DRA, HLA-DRB1, HS3ST1, IGSF9B, INPP5D, INPP5F, INTS2, IP6K2, IQCK, ITGA8, ITPKB, KAT8, KCNIP3, KCNS3, KPNA1, KRTCAP2, LCORL, LRRK2, MAF, MAP4K4, MBNL2, MCCC1, MEX3C, MINDY2, MOBP, MS4A6A, NECTIN2, NOD2, NYAP1, OARD1, P2RY12, PGS1, PICALM, PILRB, PIP4K2C, PITX3, PMVK, PSMC3IP, RAB29, RAB38, RNF141, RPS6KL1, SATB1, SCAF11, SCARB2, SCIMP, SDR9C7, SETD1A, SH3GL2, SIPA1L2, SLC24A4, SLC44A1, SNCA, SORL1, SPI1, SPPL2A, SPPL2B, SPTSSB, STH, STK39, STX6, SYT4, TBK1, TMEM163, TMEM175, TP53INP1, TREM2, TRIM35, TRIM40, UBTF, UNC13A, UNC5CL, VAMP4, VPS13C, WNT3

Column: media-1.xlsx-ST8-gene
Genes (12): APOE, APP, GBA1, LRRK2, PARK7, PINK1, PRKN, PSEN1, PSEN2, SNCA, TREM2, VPS35
